Gene lists read by software from the paper's tables and supplementary files (Rummagene). Names were converted to human gene symbols, whatever the organism studied; row order is not kept.

Genes (200): COX6A1 MAP4K1 PSMD8 HAVCR2 PPP1CA IFNG PSMB8 ARPC4 SURF4 FKBP1A LCP2 CBX3 SASH3 OST4 RAB27A SNRPB SHISA5 PSMA7 SUMO2 LDHB PRDX1 YWHAE PSMA6 TSPO GZMB CTSW LY6E RBPJ MIF ANXA5 ACTR3 SLC25A5 COX8A CCL4 CALM3 SOD1 DENND2D GZMH ETNK1 EDF1 ANXA6 PRR13 PSMA1 TRAF3IP3 TRMT112 GNG5 CSNK2B PKM PSMB3 ARPC5 CAP1 CD164 ARL6IP1 DDOST PSMA3 HCST APOBEC3G PYHIN1 GMFG ECH1 PSMA5 PRF1 EIF3H COX7C PSMA2 NDUFA13 LYST ATP6V0E1 COTL1 GBP5 LSP1 IFI16 CTSC CCNDBP1 PDCD1 IRF9 RHOA MAT2B ATP5MC3 SH3KBP1 UCP2 ATP5MC2 ANP32E INPP4B CD27 PLAAT4 ANXA2 ISG15 HLA-DPB1 CDK2AP2 PRKAR1A BUB3 HLA-DRA IKZF3 HLA-DPA1 CYRIB UBXN1 C11orf58 U2AF1 ATP5F1B MOB1A CCL3 EIF4H ARL6IP5 ANKRD10 APOBEC3C HNRNPF TIGIT GZMA IDH2 IFI6 CXCR6 SPCS1 HMGN2 CCL4L1 HLA-DRB1 PSTPIP1 PRELID1 PSMB4 GIMAP7 SLAMF7 TPI1 CASP4 PSMB9 GPI SIT1 EIF3C UBE2V1 SRP14 CLIC1 CD63 SH2D1A M6PR TNFRSF1B CTSD LAT EWSR1 COX6C EID1 PRDM1 SSR4 TAP1 RAC2 CD38 RAN SNRPD2 PSMB1 GSTP1 CNOT9 KLRD1 GIMAP4 PTPN6 ATP5MG MT2A RPN1 ARPC1B NONO CAPZB RNASEK PGAM1 TUBB GABARAP HMGB2 CHCHD2 HLA-DRB5 ATP5F1A MYL12B COX5A ATP5F1C GBP2 ELOB XRCC5 HMGN1 SIRPG IL2RB COPE S100A11 LASP1 CYBC1 ITM2A ARPC3 SRP9 PARK7 BRK1 NKG7 COX7A2 STAT1 PTPN7 NDUFB8 ANAPC16 HINT1 PSMB10 SUB1 UBE2L6 WDR1 PPIB LCK PSME2 XRCC6 S100A4
Column: 41467_2024_46195_MOESM4_ESM.xlsx-Sheet1-Supplementary_Table_3_Terminally_and_progenitor_exhausted_gene_signatures

Genes (33): USP36 MGAT4A TC2N GPR183 MYADM CD55 ZFP36L2 STAT4 FOXP1 IL7R PDE4B TSC22D2 LMNA REL RGCC EGR1 TSPYL2 NR4A3 PFKFB3 PER1 YPEL5 NEU1 SKIL PIK3R1 NR4A1 RIPOR2 RGPD5 BTG2 FAM177A1 CSRNP1 FOSL2 IFRD1 TCF7
Column: 41467_2024_46195_MOESM4_ESM.xlsx-Sheet1-Unnamed_1

Paper: PMC10920757
